Paper: PMC9886283 (part 79 of 238)
Gene lists read by software from the paper's tables and supplementary files (Rummagene). Names were converted to human gene symbols, whatever the organism studied; row order is not kept.

Column: Table1.XLSX-target_module_dn_symbol-Unnamed_21
Caption: Click here for additional data file
Genes (2116): A2M AAAS AAR2 AARS1 AASS ABCD3 ABCE1 ABCF3 ABHD10 ABHD14A ABHD17A ABT1 ACAA1 ACADVL ACAT1 ACAT2 ACBD3 ACD ACE2 ACKR3 ACLY ACOT9 ACOX1 ACOX2 ACTL6B ACTMAP ACTN3 ACTR10 ACYP1 ADA2 ADAM9 ADAMTS1 ADAMTS2 ADAP2 ADAR ADCY2 ADGRA2 ADGRE5 ADGRF5 ADH5 ADI1 ADIPOQ ADPRM AFF4 AFG2B AFG3L2 AGBL5 AGFG1 AGO1 AGPS AHCY AHDC1 AHSA1 AIF1 AIMP2 AIP AK2 AK4 AKAP10 AKR7A2 AKT1 AKT3 ALAD ALCAM ALDH1A1 ALDH1A3 ALDH1B1 ALDH2 ALDH3A1 ALDH6A1 ALDH7A1 ALDOA ALDOB ALDOC ALG12 ALG3 ALKBH1 AMD1 AMPD1 AMT ANG ANGPT2 ANKHD1 ANKRD11 ANKRD17 ANKRD26 ANO2 ANXA1 ANXA11 ANXA4 ANXA7 AP1S1 AP1S2 APEX1 APEX2 APOL3 APOO APP APPBP2 APPL2 APRT APTX ARAP1 ARF5 ARFGAP3 ARFGEF1 ARFIP2 ARHGAP1 ARHGAP10 ARHGAP11A ARHGAP29 ARHGAP35 ARHGAP45 ARHGEF16 ARHGEF7 ARID3A ARL15 ARL2 ARL3 ARL4C ARL6IP4 ARL6IP5 ARL8B ARNT2 ARPC1B ARPC3 ARPP19 ARSJ ASAH1 ASB1 ASCC3 ASF1A ASF1B ASH1L ASH2L ASIC3 ASL ASPM ASS1 ATAD2 ATF1 ATF5 ATF6 ATG3 ATG4B ATOX1 ATP11B ATP13A2 ATP1B1 ATP1B3 ATP2C1 ATP5F1E ATP5IF1 ATP5MC2 ATP5ME ATP5MF ATP6AP2 ATP6V0A2 ATP6V0B ATP6V1D ATRNL1 ATXN7 AURKA AURKAIP1 AXL B3GALT2 B4GALT5 BAD BAG3 BAIAP2 BANF1 BASP1 BAZ1B BAZ2A BBS4 BCL2L11 BCLAF1 BCOR BDH1 BDH2 BDNF BEAN1 BECN1 BEST1 BEX4 BHMT2 BICRAL BID BIN2 BIRC5 BLCAP BLMH BLTP1 BLTP2 BLVRA BMERB1 BMP2 BNC1 BNIP3 BNIP3L BOLA1 BOP1 BPHL BRAP BRD4 BRD8 BRINP1 BRINP3 BST2 BTAF1 BTD BTG3 BTN2A1 BTN2A2 BUB1 BUB1B C11orf24 C14orf93 C1GALT1C1 C1QBP C1QL1 C2CD5 C2orf68 C3orf18 C4BPA C6orf62 C8orf33 CA11 CA14 CACNA1C CACNG2 CACNG4 CADM1 CALU CAMSAP2 CANT1 CAP1 CAPG CAPN2 CAPZA1 CAPZA2 CARD10 CARF CASC3 CASP3 CASP4 CASP8 CASP9 CAST CAT CAV1 CAVIN1 CBFA2T2 CBR1 CBR3 CBX3 CBX5 CCDC106 CCDC28B CCDC51 CCDC81 CCDC86 CCDC93 CCK CCL11 CCL16 CCL23 CCN1 CCN5 CCNA2 CCNB1 CCNB2 CCND1 CCND3 CCNF CCNG1 CCP110 CCPG1 CCR5 CCRL2 CCS CCT4 CCT5 CCT7 CD151 CD163 CD226 CD2AP CD300C CD302 CD320 CD4 CD68 CD74 CD79B CD9 CDC123 CDC20 CDC34 CDC42 CDC42BPA CDC42SE1 CDC6 CDC7 CDCA3 CDCA8 CDH10 CDH13 CDH15 CDH16 CDIP1 CDK1 CDK13 CDK19 CDK20 CDK3 CDK4 CDK7 CDKN3 CEBPB CEBPZ CELF3 CEMIP2 CENPB CENPF CENPI CENPM CENPO CENPQ CEP131 CEP15 CEP162 CEP295 CEP55 CERK CETN2 CFAP69 CGGBP1 CHAC1 CHAF1B CHERP CHIC2 CHKA CHL1 CHMP1B CHMP4A CHMP7 CHORDC1 CHRNA10 CHST11 CHST7 CIC CIRBP CITED1 CKAP2 CLASP2 CLDN8 CLIC1 CLIC2 CLIC4 CLIC5 CLIP3 CLN3 CLPTM1 CLSTN1 CLTB CLTC CMC2 CMTM6 CNDP2 CNKSR2 CNN2 CNNM2 CNOT3 CNOT9 CNP CNPY2 CNTNAP1 COA1 COA3 COASY COG2 COG7 COIL COL13A1 COL1A1 COL4A1 COL5A3 COL6A3 COL8A1 COL8A2 COL9A2 COLGALT1 COLQ COMMD4 COPB2 COPE COPZ2 COQ2 COQ4 CORO1A CORO1C COTL1 COX15 COX4I1 COX5A COX6B1 COX7A1 COX7A2 COX8A CPNE3 CPNE7 CPTP CRB1 CREB3L1 CREBL2 CREG1 CRISP2 CRK CRTAP CRTC1 CRYZ CSE1L CSF2 CSF2RB CSK CSNK1A1 CSNK1G3 CSNK2B CSRP1 CSTA CTBP1 CTDSP2 CTF1 CTNNAL1 CTNNBL1 CTPS1 CTR9 CTSL CUL4A CUL4B CWH43 CXXC4 CYB5B CYBA CYBRD1 CYCS CYP27B1 CYP39A1 CYP3A4 CYP4F11 CYP51A1 CYRIB CYTIP DACT1 DAG1 DAPK1 DARS2 DAZAP1 DAZAP2 DBF4 DBI DBT DCAF6 DCK DCTD DCTN1 DCTN3 DDB1 DDOST DDX10 DDX11 DDX18 DDX39A DDX41 DDX46 DDX5 DDX54 DECR1 DEK DENND1A DENND1B DENND2A DENND4A DENND6B DENR DERA DFFA DFFB DGKQ DHDDS DHX30 DHX32 DHX34 DIO1 DIPK1A DIRAS2 DLD DLGAP5 DLK1 DLK2 DNAH17 DNAH7 DNAI7 DNAJA3 DNAJC1 DNAJC6 DNAJC9 DNASE1L3 DNM1 DNM1L DNMT3A DOC2A DONSON DPF1 DPH2 DPM3 DPYSL2 DPYSL3 DRAP1 DRC11 DSCC1 DSTYK DTL DTX2 DTYMK DUS2 DUSP11 DUSP12 DUSP26 DUSP3 DUT DVL1 DYNC1H1 DYNC2H1 E4F1 EBLN2 EBNA1BP2 EBP ECI2 EDA EDN1 EEF1A2 EEF1D EEIG1 EFCAB11 EFCAB14 EFEMP2 EFHD2 EGR1 EHMT2 EIF3E EIF3F EIF4A1 EIF4A3 EIF4EBP1 EIF5 ELAVL4 ELK3 ELP4 EMC3 ENDOG ENO1 ENOPH1 ENOSF1 ENTPD1 ENTPD4 ENTREP2 ENY2 EPB41L2 EPHA1 EPHA4 EPHB1 EPM2A EPRS1 EPS8 ERBB2 ERCC2 ERG28 ERH ERLIN1 ERLIN2 ERO1A ERP29 ESD ESM1 ESR2 ETFB ETNK1 ETV3 ETV7 EWSR1 EXO1 EXOSC4 EXOSC9 EXPH5 EXT1 EZH1 EZH2 FABP5 FAF2 FAM107A FAM110D FAM114A2 FAM174B FAM216A FAM234B FAM50A FAM53B FANCI FAP FASTKD1 FASTKD2 FASTKD4 FAT1 FBL FBLN1 FBN1 FBXL15 FBXL5 FBXO21 FBXO22 FBXO34 FCMR FEN1 FERMT2 FFAR3 FGF14 FGFR2 FGGY FH FHIT FHL2 FICD FIG4 FKBP11 FKBP15 FKBP1A FKBP2 FKBP3 FKBP4 FKTN FLCN FLOT2 FLT3LG FN1 FN3KRP FOSL1 FOXC2 FOXD2 FOXO3 FPR3 FRMD4A FRMPD1 FTH1 FTL FUT1 FUZ FZD7 FZD9 G3BP1 G6PC3 G6PD GABBR1 GABBR2 GABPB1 GABRA1 GABRA4 GABRG2 GADD45A GADD45GIP1 GALC GALK2 GALNT11 GALNT14 GAN GAR1 GCFC2 GDAP1 GDF15 GDI2 GEMIN4 GET1 GET3 GFOD2 GFPT1 GFUS GID4 GINS2 GIPC1 GJA1 GJC2 GLCE GLO1 GLRX GLUD2 GMDS GMNN GNA13 GNAI2 GNAI3 GNAO1 GNAS GNB1L GNB5 GNG4 GNL2 GNPDA1 GNPTAB GNRH1 GOLGA8H GOLIM4 GOLT1B GORASP2 GPATCH2L GPATCH3 GPNMB GPR157 GPR183 GPR37 GPR63 GPR65 GPRC5C GPSM3 GPX1 GRAMD1C GRB7 GRIK4 GRK3 GRSF1 GRTP1 GRWD1 GSK3A GSS GTF2A2 GTF2E2 GTF3C1 GTF3C3 GTF3C4 GTPBP4 GTPBP8 GTSE1 GUCY1A1 GUCY1B1 GUF1 GUSB GYG1 H1-2 H2AC6 H2AX H2AZ1 H2BC11 H2BC21 HACD3 HADHA HADHB HAPLN2 HAT1 HAUS4 HAX1 HBP1 HDAC1 HDAC2 HDAC3 HDAC5 HDAC6 HDDC2 HDGF HDHD5 HEATR1 HECA HELZ HERC1 HERC3 HERC4 HERC5 HES2 HEXA HEXB HEY2 HGD HGH1 HIC2 HIF3A HIGD1A HINFP HINT1 HIPK2 HJURP HK1 HLA-DOB HLTF HMG20B HMGCR HMGCS1 HMGN4 HMGXB3 HMMR HMOX1 HNRNPA2B1 HNRNPAB HNRNPDL HOMER2 HOMER3 HOXC5 HOXD3 HPCA HPF1 HPS5 HPS6 HR HSBP1 HSD17B10 HSD17B11 HSD17B2 HSD17B3 HSD17B8 HSPA14 HSPA8 HSPB1 HSPBP1 HSPD1 HSPE1 HYAL4 HYI IARS1 IARS2 IBTK ICMT ID1 IDE IDI1 IER3 IFI16 IFIH1 IFNAR1 IFRD2 IFT140 IFT20 IFT74 IGBP1 IGFBP3 IGFBP4 IGFBP5 IL10RA IL17B IL17RB IL18R1 IL1R1 IL21R IL23A IL24 IL36R IL6ST ILF3 ILK ILRUN IMPDH2 ING2 INHBA INHBB INO80B INPP5B INPP5J INSIG1 INSIG2 INSL3 INTS15 IPCEF1 IPO9 IQCB1 IQGAP1 IQSEC3 IRAK1 IRF1 IRX4 IST1 ITFG1 ITGA2 ITGAE ITGB1 ITGB5 ITGB7 ITPKA ITPKB ITPKC ITPR3 JADE1 JAG1 JAM2 JCAD JMJD6 JPT1 JUN KALRN KANSL1L KARS1 KAT6A KATNIP KAZALD1 KCNA5 KCNC4 KCNH6 KCNJ15 KCNK12 KCNK3 KCNMB3 KCNMB4 KCNN3 KCTD17 KCTD5 KDELR2 KDM2A KDM3A KEAP1 KHDRBS2 KIAA0319 KIAA1549L KIF11 KIF15 KIF16B KIF17 KIF18B KIF20A KIF20B KIF2C KIFBP KIFC1 KLF12 KLF3 KLF7 KLHDC2 KLHL25 KLHL4 KLK7 KLRB1 KRCC1 KRT10 KRT2 KRT23 KRT6B KRT75 KRT8 KTN1 KYAT1 KYAT3 LAGE3 LAMB2 LAMB4 LAMC1 LAMP2 LARS2 LATS1 LBP LBR LCK LCMT1 LDHB LEF1 LEPR LGALS1 LGALS2 LGALS4 LGALS9 LIG1 LILRA4 LIN37 LIPA LITAF LMAN2L LMNB1 LMNB2 LMOD1 LOXL1 LPAR3 LPCAT1 LPGAT1 LPIN1 LRP10 LRP5 LRPPRC LRRC1 LRRC32 LRRC41 LRRC59 LRRK1 LRRTM4 LSM2 LSM3 LSM4 LSM5 LSM6 LTBP3 LUZP1 LY6E LYPLA1 LZTR1 MACO1 MACROD1 MACROH2A2 MAD2L1 MAGED2 MAGOH MAGOHB MAGT1 MAK16 MALT1 MAML1 MAN2A1 MAN2B1 MAN2C1 MANF MAOA MAP1LC3B MAP2K2 MAP3K4 MAPK1IP1L MAPK3 MAPK7 MAPK8IP2 MAPK9 MAPKAPK2 MAPRE3 MARCO MARK1 MARK4 MAST2 MAT2A MAZ MBNL1 MBTD1 MCM10 MCM3 MCM5 MCM6 MCM7 MCOLN3 MCTS1 MCUR1 MDC1 ME1 MED1 MED17 MED7 MEF2D MEGF8 MERTK MEST MEX3D MFAP2 MFGE8 MGAT2 MICALL1 MICU1 MID2 MIF MILR1 MINAR1 MINDY2 MIOS MISP MKI67 MKLN1 MKRN2 MLEC MLLT11 MLLT3 MMP19 MMP24 MMP27 MOB1A MOCS1 MPC1 MPC2 MPG MPV17 MPZL1 MRAS MRPL12 MRPL15 MRPL16 MRPL17 MRPL19 MRPL20 MRPL23 MRPL24 MRPL3 MRPS12 MRPS16 MRPS2 MRPS31 MRPS7 MRTFB MRTO4 MS4A2 MSH6 MSL1 MSL2 MT2A MTA1 MTCH2 MTDH MTG1 MTHFD1 MTHFD2 MTIF2 MTMR3 MVP MXD1 MYC MYCBP MYCL MYCT1 MYF5 MYH7B MYH9 MYL6 MYNN MYO19 MYO5A N4BP2L1 N4BP2L2 N4BP3 NABP2 NADK NAGA NAMPT NAP1L1 NAP1L4 NAPG NASP NCAPD3 NCAPG NCAPG2 NCBP1 NCBP2 NCOA3 NCOA6 NCOR2 NCSTN NDUFA1 NDUFA3 NDUFA9 NDUFAF1 NDUFB1 NDUFB11 NDUFB3 NDUFC1 NEBL NECAB2 NECAP1 NEK1 NEK2 NEK4 NELFA NENF NEU1 NEUROD2 NFIC NFKBIA NFKBIL1 NFX1 NFYB NHP2 NID2 NIF3L1 NIPA2 NIPBL NIPSNAP1 NIPSNAP2 NISCH NIT1 NIT2 NLE1 NMB NMD3 NME3 NME4 NME5 NME7 NMT1 NNT NOD1 NOLC1 NONO NOP56 NOSIP NOTCH2 NPDC1 NPEPL1 NPM1 NPM3 NPTX2 NR2E1 NR2F2 NR2F6 NR4A3 NRG1 NRG2 NRIP1 NSD1 NSD2 NSG1 NT5DC2 NT5E NTHL1 NTSR2 NUCKS1 NUDCD3 NUDT15 NUP133 NUP42 NUP43 NUP50 NUP62 NUP85 NUP88 NUP93 NVL NXF3 NXPH3 NXT1 OARD1 OCA2 OGG1 OGT OLFML1 ORAI3 ORC1 ORC2 ORC6 OSBPL10 OSBPL9 OSGEPL1 OSGIN1 OSGIN2 OSMR OTUD3 OVOL2 OXA1L OXSR1 P2RY1 P2RY14 P4HB PACC1 PAFAH1B3 PAICS PAIP2B PAK4 PAOX PAPSS2 PARP16 PARP2 PATJ PATZ1 PCBD1 PCBP4 PCCB PCDH17 PCDHB6 PCDHGA3 PCLAF PCM1 PCMT1 PCNA PCNX2 PCSK5 PCSK7 PDCD1LG2 PDCD6IP PDE2A PDE4A PDE5A PDE8B PDGFB PDGFRB PDHB PDHX PDLIM2 PDLIM7 PDPK1 PDS5A PDSS1 PDZD7 PDZK1IP1 PDZRN3 PEA15 PEBP1 PEG10 PEG3 PES1 PEX3 PFN1 PFN2 PGAM1 PGBD5 PGF PGK1 PGLS PGM1 PGP PGRMC1 PHACTR1 PHB1 PHB2 PHC2 PHF2 PHF24 PHF3 PHGDH PHKG1 PI4K2A PIGG PIGK PIGQ PIK3C2B PIK3CA PIK3R4 PIN1 PIP4K2B PIP5K1B PKN2 PLA2G15 PLA2G4A PLAG1 PLCL1 PLEKHA2 PLEKHA5 PLEKHB2 PLEKHG6 PLEKHM1 PLEKHO1 PLIN2 PLK1 PLOD1 PLS1 PLS3 PLSCR3 PLXNA1 PLXNB1 PLXNB3 PMEPA1 PMF1 PMM2 PMPCA PMS1 PNISR PNKP PNMA2 PNP PNPLA2 PNPLA3 POFUT1 POLB POLDIP3 POLE POLR1E POLR2D POLR2G POLR2H POLR2I POLR2K POLR2L POLR3K POMP PON3 POP4 POP5 POT1 POU2F1 POU3F3 PPARA PPARGC1A PPAT PPIA PPIC PPIE PPIH PPOX PPP1CA PPP1R10 PPP1R11 PPP1R15A PPP1R17 PPP1R7 PPP1R8 PPP2CA PPP2R2A PPP2R3A PPP2R3C PPP2R5A PPP2R5E PPP3CA PPP3CB PPP3R1 PPP4R1 PPP4R2 PPP6R2 PPT1 PRAF2 PRAMEF10 PRCP PRELID3A PRELP PRG4 PRIM1 PRIM2 PRKAB1 PRKACA PRKAG1 PRKD2 PRKDC PRKG1 PRKRA PRMT5 PROS1 PROZ PRPS1 PRPSAP2 PRSS23 PRUNE1 PRUNE2 PSEN2 PSG2 PSKH1 PSMA4 PSMB3 PSMB7 PSMB8 PSMD10 PSMD13 PSMD3 PSMD4 PSMD9 PSME1 PSME2 PSME3 PSMG1 PSMG2 PTBP1 PTCD3 PTER PTOV1 PTP4A2 PTPN1 PTPN12 PTPN22 PTPRC PTPRH PTPRK PTPRU PTS PTTG1 PTX3 PUF60 PUM3 PWP1 PWP2 PXDN PXMP2 PXN PYCARD PYCR1 PYGL QTRT1 R3HDM4 RAB13 RAB15 RAB1B RAB28 RAB38 RAB5A RAB5IF RAB8A RACGAP1 RAD52 RAD54B RAD54L RAE1 RAI14 RALA RALB RALGDS RAN RANBP1 RANBP17 RAP2B RAPGEF3 RASGRP2 RBBP7 RBFOX2 RBL1 RBM14 RBM15 RBM15B RBM23 RBM25 RBM28 RBM3 RBM34 RBM38 RBM42 RBM5 RBMS2 RBMX RCN1 RDH14 RDX RECK REEP1 REEP5 RERE RETREG2 RFC1 RFK RFNG RFTN1 RGCC RGS1 RGS9 RHBDF1 RHBDL1 RHCE RHEB RHOA RHOT1 RIC3 RIDA RITA1 RLN2 RMDN3 RND3 RNF11 RNF111 RNF14 RNF187 RNF19A RNF4 RNF40 RNMT RNPS1 ROCK1 ROGDI RPA1 RPA3 RPH3A RPIA RPL11 RPL13A RPL14 RPL15 RPL19 RPL28 RPL29 RPL31 RPL35 RPL35A RPL36AL RPL39L RPLP0 RPN1 RPP30 RPS16 RPS19 RPS24 RPS27L RPS4Y1 RPS6 RPS6KA6 RPS7 RPSA RRAGA RRAGB RRAGD RRM2 RRP1B RSAD1 RSBN1 RTN1 RTN2 RTRAF RUBCN RUSC2 RUVBL1 RXYLT1 S100A13 S100A14 S100A4 S1PR5 SACS SALL2 SAMD14 SAMSN1 SAP30BP SAR1A SARAF SCAF8 SCAMP3 SCAND1 SCARB1 SCARB2 SCARF1 SCCPDH SCG3 SCGB1D2 SCML1 SCML2 SCN1B SCP2 SDC1 SDC3 SDF2L1 SDHB SDR39U1 SEC13 SEC16A SEC61A1 SEH1L SELENOP SEMA4A SEMA6A SENP6 SEPHS2 SERPINB13 SERPINB6 SERPING1 SERTAD3 SETBP1 SETD3 SETD4 SETDB1 SEZ6L SF3A3 SF3B1 SF3B5 SGF29 SGPL1 SGSM2 SGSM3 SH2D3A SH3GL2 SH3GLB1 SHANK2 SHB SHCBP1 SHISAL1 SHMT1 SHMT2 SIAH2 SIDT1 SIGIRR SIGLEC9 SIRT4 SIVA1 SKIC8 SKP1 SKP2 SLC12A7 SLC12A8 SLC12A9 SLC15A3 SLC16A3 SLC17A5 SLC19A2 SLC1A6 SLC22A5 SLC24A1 SLC25A15 SLC25A20 SLC25A32 SLC25A4 SLC25A46 SLC25A5 SLC25A6 SLC27A6 SLC28A3 SLC2A11 SLC2A6 SLC30A9 SLC34A2 SLC35A1 SLC35B1 SLC35H1 SLC52A1 SLC6A16 SLC6A6 SLC6A8 SLC6A9 SLC75A1 SLC7A1 SLC7A4 SLC7A6 SLC8B1 SLC9A2 SLCO2A1 SLCO3A1 SLCO4C1 SLIRP SLIT1 SLIT3 SMARCC1 SMARCD2 SMC4 SMC6 SMCO4 SMG6 SMPDL3B SMURF2 SMYD5 SNAP91 SNCAIP SNCB SNRNP25 SNRPD1 SNRPF SNRPG SNX11 SNX16 SNX17 SNX27 SNX6 SOCS7 SORBS1 SORBS3 SORT1 SOS2 SOX4 SPAG1 SPAG7 SPATA2L SPATA7 SPCS1 SPI1 SPINT1 SPON2 SPR SPRED2 SPRING1 SPRY1 SPRY2 SPRY4 SPRYD7 SPSB3 SPTLC2 SQSTM1 SREK1 SRGAP2 SRGAP3 SRM SRP54 SRPK3 SRPRB SRPX SRSF3 SRSF6 ST3GAL1 ST8SIA3 ST8SIA5 STAP2 STARD7 STAT2 STEEP1 STIL STK17A STK25 STMN1 STMN3 STMN4 STON1 STRN STRN4 STUB1 STX3 STX4 STXBP2 SULF1 SUMO3 SUN2 SUPT20H SUPT6H SUPV3L1 SURF2 SUV39H1 SUZ12 SV2A SYNCRIP SYNRG SYPL1 SYT11 SYT5 SZT2 TACC3 TADA3 TAF11 TAF5 TAGLN TAGLN3 TANC2 TARS1 TASL TATDN2 TAX1BP3 TBC1D16 TBC1D19 TBC1D2B TBC1D30 TBC1D4 TBCA TBCD TBL1X TBP TBX21 TBXAS1 TCEA2 TCEAL4 TCEAL9 TCERG1 TCF7 TCF7L2 TCN1 TCOF1 TDG TDP1 TECPR2 TEDC2 TEF TENM4 TENT4A TEP1 TERF1 TERF2IP TESK1 TEX261 TFB1M TFDP1 TFE3 TFEC TFPI TGFB2 THAP11 THAP3 THBD THEMIS2 THNSL1 THOC7 THUMPD1 TIMELESS TIMM13 TIMM9 TIMP1 TIPIN TJP1 TK1 TLE1 TLK1 TLN1 TM4SF1 TM4SF5 TM7SF2 TM9SF3 TMA16 TMCO1 TMED10 TMEM106C TMEM109 TMEM11 TMEM132A TMEM134 TMEM135 TMEM14A TMEM14B TMEM151B TMEM187 TMEM222 TMEM242 TMEM33 TMEM35A TMEM39B TMEM50A TMEM59L TMEM97 TMX1 TMX2 TNFRSF10B TNFRSF10D TNFRSF11A TNFRSF21 TNFSF14 TNFSF9 TNIP1 TNK2 TNKS2 TNNI3 TNPO2 TNS1 TOB2 TOE1 TOM1 TOMM34 TOMM70 TOP2A TOP2B TOR1AIP1 TP53BP1 TP53BP2 TP63 TP73 TPBG TPD52 TPI1 TPST2 TRAF4 TRAF6 TRAK2 TRAP1 TRAPPC11 TRAPPC2L TRAPPC3 TRAPPC6A TRAPPC8 TREM2 TREX2 TRHDE TRIB1 TRIB3 TRIM15 TRIM2 TRIM28 TRIM31 TRIM33 TRIM36 TRIM46 TRIM5 TRIM68 TRIP11 TRIP13 TRO TRPC6 TRPM1 TSC2 TSG101 TSGA10 TSHZ2 TSKU TSLIG2 TSLIG3A TSN TSNAX TSPAN14 TSPAN2 TSPAN3 TSPAN4 TSPAN5 TSPAN6 TSPAN9 TTC12 TTK TTLL1 TTLL7 TUBA8 TUBB TUBB4B TUBB6 TUBG1 TUSC3 TWF2 TXK TXLNA TXN TXNDC9 TXNL4A TXNRD1 TYMS TYROBP U2AF1 UBA52 UBAP2L UBB UBE2A UBE2C UBE2D4 UBE2G2 UBE2I UBE2M UBE2V2 UBE2W UBE3C UBOX5 UBTD1 UBXN2B UCK2 UFD1 UIMC1 UNC13A UNC50 UPF3A UQCC1 UQCR10 UQCRH UQCRQ USF2 USP1 USP18 USP21 USP22 USP25 USP27X USP33 USP48 USP7 UTP11 UTP18 UTP3 VAC14 VAMP1 VAMP3 VAPA VAPB VARS1 VAT1 VCPIP1 VDAC2 VDAC3 VEGFA VEZF1 VGLL4 VILL VIM VIPR1 VOPP1 VPS28 VPS39 VPS72 VTN VWA1 WAC WASHC4 WDR43 WDR55 WDR91 WDTC1 WIPF2 WNT11 WNT6 WNT7A WRAP53 WWOX XAB2 XAF1 XBP1 XCL1 XPC XPNPEP1 XPO1 XPO4 XRCC1 XRCC6 YARS1 YBX3 YIPF6 YME1L1 YRDC YTHDC1 YTHDF1 YWHAZ ZBP1 ZBTB17 ZBTB43 ZC3H3 ZC3H4 ZCCHC10 ZCCHC24 ZDHHC11 ZDHHC6 ZFAND1 ZFP36L1 ZFR2 ZHX3 ZKSCAN7 ZKSCAN8 ZMYM4 ZMYND10 ZNF112 ZNF117 ZNF135 ZNF142 ZNF154 ZNF16 ZNF212 ZNF225 ZNF235 ZNF239 ZNF282 ZNF34 ZNF354A ZNF384 ZNF428 ZNF430 ZNF446 ZNF451 ZNF467 ZNF500 ZNF510 ZNF552 ZNF629 ZNF638 ZNF652 ZNF667 ZNF672 ZNF688 ZNF696 ZNHIT3 ZPR1 ZSWIM1 ZWINT ZZZ3

Column: Table1.XLSX-target_module_dn_symbol-Unnamed_22
Caption: Click here for additional data file
Genes (2144): AARS1 AASDHPPT ABCB7 ABCC9 ABCE1 ABCF1 ABHD18 ABHD2 ABHD4 ABITRAM ABL1 ACADM ACAN ACAP1 ACAT2 ACIN1 ACKR4 ACLY ACOT7 ACOT9 ACP1 ACSM3 ACTB ACTG2 ACTL6B ACTN1 ACTR1A ACTR2 ACVR1B ACVRL1 ADA2 ADAMDEC1 ADAP2 ADARB2 ADCY2 ADCY6 ADGRG2 ADGRL2 ADGRL4 ADH1A ADH5 ADI1 ADM ADM2 ADO ADORA1 ADSL AFG3L2 AGO1 AGPAT1 AHCY AHCYL2 AIRIM AK5 AKAP10 AKAP11 AKR1A1 AKR1B1 AKR1C2 AKR7A2 AKT1 AKTIP ALAS1 ALDH1A3 ALDH7A1 ALDOA ALDOB ALG5 ALG6 ALKBH4 ALOX15B ALOXE3 AMD1 AMDHD2 AMIGO2 AMT ANAPC13 ANAPC2 ANGPT1 ANGPT2 ANGPTL2 ANKHD1 ANKMY1 ANKRD17 ANKRD28 ANO2 ANO3 ANP32A ANP32B ANXA3 ANXA5 ANXA7 AOC2 AP1G2 AP2A2 AP4E1 AP4S1 AP5Z1 APBA2 APBA3 APBB1 APBB3 APEX1 APLNR APOBEC3G APOBR APOO APP APPL1 AQP7 ARB2A ARF1 ARFIP2 ARG2 ARHGAP12 ARHGAP17 ARHGAP25 ARHGAP33 ARHGDIA ARHGEF16 ARHGEF2 ARID1A ARID3A ARIH2 ARL1 ARL2 ARL6IP1 ARL6IP4 ARMCX4 ARMCX6 ARNT2 ARPC1B ARPC5 ARPC5L ARPP19 ARPP21 ARSJ ASAP3 ASCC3 ASF1B ASGR1 ASH2L ASIC2 ASPM ASPN ASS1 ATAT1 ATF1 ATF5 ATF6 ATF7IP2 ATOX1 ATP11B ATP1B1 ATP1B3 ATP2C1 ATP5F1E ATP5IF1 ATP5MC1 ATP5MC2 ATP5MC3 ATP5MJ ATP5PD ATP6V0B ATP6V1A ATP6V1D ATRAID ATRNL1 ATRX AURKA AURKAIP1 AVL9 AXL B2M B3GALT4 B3GAT1 B3GAT3 B4GALT2 B4GALT7 B4GAT1 B9D1 BACE2 BAD BAG2 BAG3 BAG6 BAHD1 BANF1 BARD1 BASP1 BAZ1B BBIP1 BCAM BCCIP BCHE BCL7B BDH2 BECN1 BEGAIN BEX4 BGN BID BIN2 BIRC5 BLCAP BLMH BLTP2 BLVRA BLVRB BMI1 BNC1 BNIP3 BNIP3L BOP1 BPHL BRD2 BRINP3 BRIX1 BST2 BTBD2 BTBD8 BTN2A1 BUB1 BUD23 BZW1 C11orf24 C17orf75 C1GALT1 C1QBP C1QL1 C1QTNF1 C1orf216 C1orf50 C2 C2CD2 C2CD5 C2orf42 C2orf68 C3 C3orf18 C8orf33 CA11 CA4 CAAP1 CAB39 CAB39L CACNA1C CACNG2 CACYBP CADM3 CADPS2 CALD1 CALML3 CALU CAMK2N1 CAMK4 CAMLG CAMSAP1 CANT1 CAP1 CAPN15 CAPN2 CAPN5 CAPNS1 CAPZA2 CARF CASC3 CASD1 CASK CASP5 CAST CAT CBFA2T2 CBLB CBR1 CBR4 CBX1 CBX3 CCDC121 CCDC177 CCDC25 CCDC86 CCL20 CCN2 CCNA2 CCNB1 CCNB1IP1 CCNB2 CCNC CCND3 CCNF CCP110 CCT4 CCT5 CCT7 CD163 CD302 CD320 CD37 CD40 CD44 CD68 CD7 CD81 CD9 CDC123 CDC20 CDC25A CDC25B CDC37L1 CDC42 CDC42BPA CDC6 CDC73 CDCA3 CDCA4 CDCA8 CDH13 CDH4 CDH8 CDIPT CDK1 CDK19 CDK2AP2 CDK4 CDK7 CDKL2 CDKN1A CDKN1B CDS2 CEBPA CEBPB CEMIP2 CENPA CENPM CENPN CEP112 CEP164 CEP295 CEP43 CERT1 CFAP20 CFAP46 CFB CGGBP1 CHAC1 CHAF1B CHCHD7 CHERP CHM CHMP4A CHMP7 CHPF CHRDL1 CIAPIN1 CILP CIRBP CIRSR CKAP2 CKAP4 CLASP2 CLBA1 CLCA2 CLCA4 CLCN6 CLCN7 CLIC2 CLIC4 CLIP4 CLOCK CLSTN1 CLTB CLTC CMA1 CMC2 CMTM6 CNBP CNDP2 CNIH1 CNNM1 CNNM4 CNOT4 CNOT7 CNR2 COA3 COASY COG2 COG4 COG7 COIL COL14A1 COL4A5 COL8A2 COL9A1 COLEC12 COLQ COMMD4 COMMD9 COPB2 COPS3 COPZ1 COQ4 COTL1 COX15 COX17 COX4I1 COX5A COX6B1 COX7B COX7C COX8A CPEB3 CPNE1 CPSF1 CRABP1 CRABP2 CREG1 CRISP2 CRISP3 CRK CRTAM CRTAP CSDC2 CSE1L CSF1 CSGALNACT2 CSK CSNK1E CSRNP2 CSRP1 CSTF1 CSTF2 CSTF2T CTCF CTDP1 CTNNAL1 CTNNBIP1 CTNND1 CTNND2 CTR9 CTSB CTSK CTSL CTSV CUL9 CUTC CUX2 CX3CR1 CXCR6 CYCS CYLD CYP46A1 CYP4F11 CYP51A1 CYTH1 CZIB DAG1 DAGLA DAPP1 DARS1 DAZAP1 DBF4 DBT DCAF4 DCN DCPS DCTD DCTN1 DCTPP1 DCXR DDB2 DDIT3 DDIT4 DDO DDX10 DDX11 DDX24 DDX39A DDX42 DDX50 DECR1 DECR2 DEK DENND1B DENND4A DENND4C DGCR2 DGCR8 DHRS1 DHRS12 DHRS3 DHRS7 DHX15 DIMT1 DIP2A DIPK1A DIS3 DKK1 DKK2 DKK3 DLD DNAJA3 DNAJB5 DNAJC17 DNAJC28 DNAJC7 DNAJC8 DNM1L DNMT3A DNTTIP2 DOC2A DOCK4 DOK5 DONSON DPAGT1 DPH2 DPH5 DPYD DPYSL2 DPYSL3 DRAP1 DRC3 DSC1 DSTN DTL DTNA DTWD1 DTX3 DTYMK DUOX1 DUSP14 DUSP4 DUSP7 DXO DYNC1I2 DYNC2I1 DYNLL1 DYNLT1 DYRK1A DYRK4 EAF2 EBNA1BP2 EBP ECHDC3 ECHS1 ECI1 ECI2 EDEM1 EDF1 EDN1 EEF1A1 EEF1A2 EEF1D EFCAB11 EFCAB14 EFCC1 EFEMP1 EFNB3 EGFL6 EHBP1L1 EHD1 EHD2 EIF2B4 EIF2S1 EIF2S2 EIF2S3 EIF3B EIF3D EIF3F EIF3G EIF3H EIF3I EIF4A1 EIF4B EIF4EBP1 EIF5 ELF4 ELMO1 ELOVL1 EMC3 EMC7 EMC9 EMCN EMD EML3 EMP3 ENAH ENDOU ENO1 ENOPH1 ENTPD1 ENTREP2 EPB41L5 EPHA5 EPHB1 EPN3 EPRS1 EPS8L1 ERBB2 ERBB3 ERBIN ERC1 ERG28 ERO1A ESM1 ETFB ETV3 EVI2A EVL EXOSC2 EXOSC8 EXOSC9 EXT1 EXTL2 EYA3 EYA4 F12 F2R FAAH FAAP100 FADS1 FAH FAM13B FAM20B FAM222B FAM8A1 FAN1 FANCE FARP1 FASTKD4 FAU FBXO2 FBXO21 FBXO40 FBXO7 FCGR2B FDFT1 FECH FEM1B FEN1 FERMT2 FERRY3 FGD6 FGF12 FGFR1 FHL2 FHOD3 FIBP FIG4 FILIP1L FIRRM FIS1 FKBP1A FKBP1B FKBP3 FKBP4 FKBPL FLNB FLOT2 FLT1 FMOD FMR1 FN1 FOLR2 FOSL1 FOXA2 FOXC1 FOXC2 FOXF2 FOXK2 FOXO3 FOXO4 FPR3 FRG1 FRS2 FSTL1 FSTL3 FUS FUT1 FXN FXYD1 FXYD6 FZD3 FZD5 FZR1 G0S2 G3BP1 G3BP2 G6PD GAB1 GABARAPL2 GABPB1 GABRD GAD2 GADD45A GADD45G GAGE1 GAL3ST1 GALE GALK1 GALNT7 GAS2 GAS6 GATD3 GBE1 GBP2 GCAT GCNT3 GDAP2 GDF15 GDPD2 GET1 GFRA2 GFUS GGNBP2 GIMAP6 GIT1 GJA1 GJA5 GLOD4 GLRX GLRX3 GLT8D1 GMDS GMFB GMNN GMPPA GNA11 GNA13 GNAI2 GNAS GNB5 GNPDA1 GOLGA3 GOLGA4 GOLGA5 GOLGB1 GOLT1B GPALPP1 GPATCH2L GPI GPN1 GPNMB GPR157 GPR20 GPR22 GPR87 GPSM2 GPSM3 GPX4 GRB10 GRB7 GRIA4 GRIK4 GRK3 GRSF1 GRTP1 GRWD1 GSDMB GSE1 GSS GSTP1 GSTZ1 GTF2A2 GTF2E2 GTF2H5 GTPBP1 GTPBP2 GTPBP8 GUF1 GUSB H2BC12 H2BC5 H3-3B HACD2 HACD3 HAS2 HAT1 HBP1 HBS1L HDAC2 HDAC3 HDAC5 HDAC6 HDC HEATR1 HEATR3 HEBP2 HERC2 HERPUD1 HES2 HHEX HIC1 HIF3A HIPK2 HJURP HK1 HLA-F HLTF HMG20B HMGB2 HMGCL HMGCS1 HMGN1 HMMR HMOX1 HNRNPA2B1 HNRNPAB HNRNPC HNRNPD HNRNPDL HNRNPF HNRNPM HNRNPU HOOK2 HOXA10 HOXC4 HOXC5 HPF1 HPRT1 HRH3 HS2ST1 HSD11B2 HSD17B10 HSD17B11 HSF4 HSP90AA1 HSPA4 HSPA8 HSPA9 HSPB1 HSPBP1 HSPD1 HSPE1 HTATSF1 HYAL1 IARS1 IARS2 ICMT IDH1 IDI1 IDO1 IER3 IER5 IFIT2 IFITM1 IFRD2 IFT25 IFT57 IGBP1 IGFBP4 IGFBP6 IKZF2 IL10RA IL1A IL23A IL2RA IL33R IL36RN ILK IMP3 IMPA1 IMPDH1 IMPDH2 ING3 ING4 INHBB INPP1 INSM1 INTS11 INTS3 INTS6 IPO13 IPO5 IPO8 IPPK IQCE IQGAP1 IQSEC3 IRAK1 IRF1 ISYNA1 ITFG1 ITGA2 ITGB1 ITGB1BP1 ITGB5 ITGB7 ITPA ITPKB ITPKC ITSN2 JADE2 JAG2 JAKMIP2 JCAD JMJD6 JPT1 JUP KANK3 KARS1 KAT6A KAT7 KATNBL1 KATNIP KCNC1 KCNH6 KCNJ3 KCNJ8 KCNK15 KCNQ1 KCTD14 KCTD15 KCTD5 KCTD7 KDELR2 KDM5B KDM5C KDM7A KDM8 KDR KEAP1 KHDC4 KIAA0319 KIAA0513 KIF11 KIF14 KIF15 KIF16B KIF17 KIF18A KIF1A KIF20A KIF2C KIF4A KIFBP KIRREL1 KITLG KLF3 KLF4 KLHDC2 KLHDC3 KLHL20 KLHL22 KLHL36 KNL1 KPTN KRIT1 KRT10 KRT32 KRT7 KRT76 KRT8 L1CAM L3MBTL1 LACTB2 LAMC2 LANCL2 LARP1 LARP4 LARP6 LASP1 LAX1 LBR LCMT2 LDB1 LDHB LGALS1 LHX6 LIG1 LILRB5 LIMK1 LIMS1 LIN37 LLGL2 LMNA LMNB2 LNPEP LONP1 LPAR6 LPGAT1 LRIG2 LRP10 LRP3 LRPAP1 LRRC14 LRRC15 LRRC23 LRRC41 LSM12 LSM2 LSM4 LSM5 LSM6 LSM7 LSS LUM LY6G6C LY75 LYPLA1 LYRM1 LZTR1 MACROD1 MAD2L1 MAD2L1BP MAGED2 MAK16 MALT1 MAN2B2 MAN2C1 MANBA MAP3K6 MAP4K4 MAP7D3 MAPK10 MAPK8IP1 MAPK8IP2 MAPK9 MAPKAPK5 MAPRE3 MARF1 MARK1 MAST2 MAT2A MAU2 MAZ MBTD1 MC4R MCC MCM10 MCM3 MCM7 MCRS1 MCUR1 MDK MEA1 MECP2 MED1 MED25 MED9 MEGF8 MELK MEST METTL17 MFAP3 MFSD1 MGAT4A MGMT MICB MIF MISP MKI67 MKNK1 MLANA MLEC MLXIP MMP15 MMP2 MMP24 MMP27 MN1 MNDA MNS1 MOB1A MOCS1 MOSPD3 MPC2 MPZL1 MR1 MRPL12 MRPL17 MRPL19 MRPL24 MRPL3 MRPL33 MRPL40 MRPL42 MRPL46 MRPS12 MRPS15 MRPS16 MRPS18A MRPS18B MRPS2 MRPS35 MRPS7 MRTFA MRTO4 MSMO1 MSRB2 MST1R MT1E MT2A MTCH2 MTERF3 MTERF4 MTFR1 MTHFD2 MTIF2 MTM1 MTMR1 MTREX MTSS1 MTSS2 MVD MXRA5 MXRA7 MYBL2 MYBPH MYC MYCBP MYDGF MYH10 MYH7B MYL6B MYO1B MYO1F MYT1 N4BP2L1 N4BP2L2 NAA35 NAA40 NAB1 NABP2 NACA NAE1 NAP1L1 NAPG NBR1 NCAPG2 NCAPH NCBP3 NCDN NCF2 NCK2 NCLN NDFIP1 NDUFA3 NDUFA6 NDUFA9 NDUFAF4 NDUFB1 NDUFB5 NDUFV2 NECTIN2 NEDD4L NEK11 NEK2 NEK4 NEK9 NENF NEO1 NET1 NFASC NFE2L2 NFIL3 NFKBIA NFKBIB NFKBIL1 NFU1 NHLH2 NHP2 NIPBL NIPSNAP1 NIT1 NKRF NKX3-1 NLGN3 NME4 NME5 NMT1 NMU NNAT NNMT NNT NOL11 NOLC1 NONO NOP53 NOSIP NPDC1 NPM3 NPR1 NPTX1 NQO2 NR0B2 NR2C2 NR2E1 NR2F6 NR3C1 NR3C2 NR5A2 NRAS NRCAM NRDE2 NRF1 NRIP1 NRXN3 NSD3 NSMAF NT5C2 NT5M NTF3 NTHL1 NUBP2 NUCKS1 NUDCD3 NUDT1 NUDT11 NUFIP1 NUP37 NUP43 NUP62 NUP85 NUP88 NUP93 NUP98 NVL NXT1 OGA OLA1 OLR1 OMD OPA1 OPCML OPLAH OPTN OR12D2 OR12D3 ORC1 ORC2 ORM1 ORMDL2 OS9 OSBPL10 OVOL1 OXA1L OXSM OXSR1 P2RX4 P2RX7 P4HA2 PA2G4 PACS1 PACSIN2 PAFAH1B3 PAK1IP1 PALM PAM16 PANX1 PAPOLA PAPSS2 PAQR4 PARD6A PARP1 PARP2 PARPBP PATJ PCBD1 PCBP3 PCBP4 PCCB PCDH17 PCDH8 PCDHA9 PCDHB3 PCDHB6 PCGF2 PCK2 PCLAF PCM1 PCMT1 PCNA PCNT PCNX2 PCSK2 PCYT1A PCYT1B PDCD11 PDCD1LG2 PDCD6 PDE4A PDE9A PDGFB PDGFRA PDHB PDHX PDIA3 PDIA5 PDK2 PDLIM4 PDS5A PDSS1 PDXDC1 PEA15 PEG10 PELI1 PELO PES1 PEX12 PEX3 PFKFB1 PFKFB2 PFKL PFN1 PGAM1 PGLS PGM1 PGM3 PGM5 PGP PGRMC1 PHACTR1 PHACTR4 PHB1 PHGDH PHIP PHKB PHLDB1 PHTF1 PI4K2A PI4KB PIAS2 PIGL PIGP PIGR PIK3C2B PIK3C3 PIK3CA PIM2 PIN1 PIN4 PIP4K2B PIP5K1C PITRM1 PKD1 PKN1 PKP1 PKP2 PLA2G15 PLA2G4A PLA2G4C PLCG1 PLCH2 PLCL1 PLCL2 PLD2 PLEKHA4 PLEKHA5 PLEKHF1 PLEKHG3 PLEKHH3 PLEKHM1 PLEKHM2 PLEKHO1 PLIN2 PLIN3 PLK1 PLSCR3 PLVAP PLXNB2 PMM2 PMP2 PMPCA PNISR PNKP PNP POLB POLDIP3 POLL POLQ POLR1E POLR2E POLR2I POLR3K POP4 POPDC3 PPA2 PPARD PPCDC PPIA PPIC PPID PPIE PPIH PPM1B PPM1F PPP1CA PPP1CC PPP1R11 PPP1R14B PPP1R37 PPP2R2A PPP2R3C PPP2R5A PPP2R5C PPP2R5E PPP3CC PPRC1 PRDM10 PRDX3 PRELID3A PRG4 PRKAA1 PRKACA PRKCI PRKN PRMT5 PRMT7 PROM1 PRPF39 PRPF4 PRPS1 PRPSAP2 PRR7 PRRC2A PRRG2 PRSS16 PRSS23 PRUNE1 PRUNE2 PRX PSIP1 PSKH1 PSMA3 PSMA4 PSMA7 PSMB2 PSMB3 PSMB5 PSMB6 PSMB7 PSMB8 PSMB9 PSMD13 PSMD14 PSMD4 PSMD8 PSMD9 PSME1 PSME2 PSME3IP1 PSMG1 PSPH PSRC1 PSTPIP1 PTBP1 PTCD2 PTCD3 PTCH1 PTGDS PTGES2 PTGIR PTGIS PTK2 PTP4A2 PTPN1 PTPN12 PTPRA PTPRH PTPRK PTPRO PTTG1IP PUF60 PUM3 PUS7 PWP1 PXMP2 PXN PYCR1 PYGB PYGL QDPR QSER1 QTGAL RAB11A RAB11FIP2 RAB11FIP5 RAB1B RAB26 RAB3A RAB3D RAB5IF RAB6A RAB6B RABAC1 RABGGTA RAC1 RACGAP1 RAD51C RAD54B RADX RAE1 RAI14 RALA RALB RALBP1 RALGPS2 RAN RANBP1 RAP1A RAP1GAP2 RASAL1 RBBP8 RBFOX1 RBM14 RBM15 RBM15B RBM23 RBM25 RBM28 RBM3 RBM34 RCAN1 RCBTB2 RCN1 RECQL REEP5 RELB RELN RENBP REPIN1 RER1 RERE RETREG3 REXO4 RFC2 RFC5 RFNG RFTN1 RGCC RGP1 RGS1 RGS16 RGS20 RGS5 RHBDF1 RHBDF2 RHCE RHOA RHOBTB2 RHOC RIC3 RIGI RIMS3 RINT1 RLN2 RMDN1 RMI1 RNASEH1 RNASEH2A RNASEL RND3 RNF122 RNF125 RNF167 RNF216 RNF220 RNF4 RNF8 RNH1 RNMT RNPS1 ROBO1 ROBO3 ROGDI RPA1 RPA2 RPA3 RPA4 RPH3AL RPIA RPL12 RPL13 RPL15 RPL26L1 RPL30 RPL32 RPL36 RPL36AL RPL37A RPL38 RPLP0 RPN1 RPP40 RPRM RPS15A RPS19 RPS2 RPS21 RPS23 RPS27A RPS29 RPS3 RPS4Y1 RPS6 RPS6KA1 RPS6KA2 RPS8 RPS9 RPSA RRAGA RREB1 RRP1 RRP1B RSAD1 RSRC1 RSRP1 RSU1 RTL8A RTN2 RTN3 RTRAF RUBCN RUNDC3A RUSC2 RUVBL1 RUVBL2 RXYLT1 RYK S100A11 S100A4 S100A6 SACM1L SACS SALL2 SAMM50 SASH3 SBNO2 SCAMP3 SCAND1 SCARB1 SCARB2 SCCPDH SCGB1D2 SCN3B SCN8A SCP2 SCRN1 SCYL3 SDC1 SDC2 SDHB SDHC SEC11A SEC14L1 SEC16A SEC23A SEC23IP SEC24B SEC61A1 SEC63 SEH1L SELENOP SELP SEMA4D SENP6 SERBP1 SERF2 SERPINE1 SERPINH1 SET SF1 SF3A3 SFT2D2 SFXN3 SGCB SGCE SGCG SGSM2 SGTA SH2D3A SH3BGRL SH3BGRL3 SH3BP2 SH3GLB1 SH3TC2 SHB SHISAL1 SHMT2 SHOX2 SIGLEC8 SIN3B SIRT1 SIRT4 SKIC2 SKIC8 SKP2 SLAMF1 SLBP SLC12A2 SLC12A6 SLC15A3 SLC16A5 SLC17A5 SLC1A2 SLC22A5 SLC25A15 SLC25A20 SLC25A4 SLC25A46 SLC25A6 SLC27A5 SLC2A3 SLC2A4RG SLC2A6 SLC30A5 SLC30A9 SLC31A1 SLC33A1 SLC35B1 SLC35C1 SLC35F2 SLC37A4 SLC38A1 SLC38A2 SLC3A2 SLC46A3 SLC4A4 SLC5A1 SLC61A1 SLC66A2 SLC6A1 SLC6A9 SLC7A10 SLC7A4 SLC8A1 SLC9A2 SLC9A5 SLC9A7 SLCO4A1 SLITRK2 SMARCA2 SMARCC1 SMARCD2 SMARCE1 SMC1A SMC3 SMC4 SMG1 SMG5 SMNDC1 SMS SNAI2 SNCAIP SNCG SND1 SNRNP40 SNRPB SNRPC SNRPD1 SNRPD3 SNRPF SNRPG SNRPN SNUPN SNX11 SNX13 SNX16 SNX5 SNX6 SNX7 SORBS2 SORBS3 SORD SOX10 SOX4 SP4 SPAG1 SPAG16 SPAG7 SPATA20 SPATS2L SPCS1 SPCS3 SPDL1 SPI1 SPN SPOCK3 SPON2 SPOP SPR SPRED2 SPRYD7 SPSB1 SPTB SPX SQSTM1 SRBD1 SRCAP SRM SRPX SRRM1 SRRT SS18L2 SSPN SSR1 SSRP1 SST ST18 ST6GALNAC4 STAMBP STARD5 STC2 STEEP1 STIL STK16 STK25 STK38L STK39 STMN1 STT3A STUB1 STUM STX7 SUGP1 SULT1A1 SULT1A2 SULT2B1 SUMO1 SUPT7L SUPV3L1 SUV39H1 SUZ12 SYDE1 SYMPK SYNJ1 SYNPO SYPL1 SYT5 TACC3 TADA3 TAF10 TAF1A TAF6L TAGLN TAPBPL TARBP1 TARS2 TASOR TATDN2 TAX1BP3 TBC1D17 TBC1D5 TBKBP1 TBP TBPL1 TBX19 TBX21 TBX5 TCEA2 TCEAL2 TCEAL4 TCERG1 TCFL5 TDP1 TECR TEF TENM3 TENT4A TERF2IP TESK1 TFAM TFAP4 TFDP1 TFR2 TGFA TGFB3 THAP7 THBS3 THEMIS2 THY1 TIAL1 TIMELESS TIMM10 TIMM17A TIMM17B TIMM50 TIMM9 TIMP1 TINAGL1 TIPIN TKFC TKT TLCD3A TLE1 TLK1 TLK2 TLN2 TM2D1 TM6SF1 TM9SF2 TM9SF3 TMBIM4 TMCC2 TMCO1 TMCO6 TMED1 TMED10 TMED2 TMED3 TMEM109 TMEM11 TMEM123 TMEM132A TMEM134 TMEM14B TMEM158 TMEM165 TMEM258 TMEM35A TMEM45A TMEM50A TMEM59L TMEM97 TMPO TMSB10 TMX1 TNF TNFRSF21 TNIP1 TNNI2 TNS2 TNS3 TOMM22 TOMM34 TOMM70 TOP2A TOPBP1 TP53AIP1 TP53BP2 TP53I3 TPI1 TPM1 TPRKB TPX2 TRA2A TRABD TRAM2 TRAP1 TRAPPC10 TRAPPC3 TRAPPC4 TRAPPC6A TRAPPC8 TREM2 TRHDE TRIB3 TRIM13 TRIM2 TRIM28 TRIM31 TRIM45 TRIM46 TRIM62 TRIP11 TRIP13 TRMT1 TRMT13 TRMT2A TRMT2B TRMU TROAP TRPC4 TRPC6 TRPM2 TSHZ2 TSKU TSPAN3 TSPAN31 TSPAN4 TSPAN5 TSPAN6 TSPYL5 TTK TTLL1 TTLL3 TTLL4 TUBA1A TUBB2B TUBB4B TUBB6 TUFM TUG1 TUT1 TUT4 TWF2 TXK TXLNA TXN TXNDC9 TXNL4A TXNRD1 TYK2 TYMS TYR TYROBP TZMP1 U2AF1 UAP1 UBE2A UBE2C UBE2D1 UBE2H UBE2S UBE3B UBE3C UBL3 UBL4A UBR7 UBTF UBXN2B UBXN4 UBXN7 UCK2 UFL1 UFSP2 UMPS UNC13B UNC93A UQCR10 URB2 UROS USF2 USO1 USP1 USP16 USP21 USP22 USP25 USP34 USP6NL UTP3 UXT VAMP1 VAPA VAT1 VCL VCP VCPIP1 VDAC1 VDR VEGFA VEGFB VGF VGLL4 VHL VKORC1 VPS13C VPS26A VPS28 VPS33A VPS35 VPS41 VPS4B VRK1 WAS WASHC4 WASHC5 WBP2 WBP4 WDHD1 WDR1 WDR12 WDR13 WDR19 WDR26 WDR44 WDR82 WDTC1 WHR1 WHRN WIPF2 WIPI1 WIZ WNT5B WTAP XBP1 XCL1 XPO1 XPO7 XRCC6 XYLT2 YAP1 YKT6 YME1L1 YTHDF2 YTHDF3 YWHAH ZBTB1 ZBTB11 ZBTB17 ZBTB22 ZC3H11A ZC3H12A ZC3H13 ZC3H14 ZC4H2 ZCWPW1 ZDHHC6 ZEB2 ZFAND1 ZFHX2 ZFP2 ZFP36L1 ZFP69B ZFPL1 ZFYVE26 ZKSCAN8 ZNF133 ZNF140 ZNF180 ZNF184 ZNF207 ZNF212 ZNF225 ZNF234 ZNF253 ZNF267 ZNF268 ZNF274 ZNF281 ZNF282 ZNF34 ZNF343 ZNF391 ZNF395 ZNF440 ZNF446 ZNF45 ZNF451 ZNF467 ZNF473 ZNF506 ZNF550 ZNF562 ZNF768 ZNHIT3 ZSCAN5A ZSWIM1 ZW10 ZWINT ZXDC ZZEF1
